Paper: PMC6737989
Source: Rummagene, which extracts columns of genes from supplementary tables. Genes are given as human symbols even where the study used another organism, and not in the table's order.

Column: fgene-10-00756.nxml--mRNA
Caption: negative expression correlations (r < −0.5) through all three skeletal muscle development stages ( **Table 5**)  The expression correlation of miRNA and their target mRNA during three muscle development stagesMTSS1SMARCD3RHOQCAPZA2LIMK1FHOD1MEF2AMTM1GPHNLBX1MEF2DIGFBP5PDGFAAMOTSPTAN1PDPK1WIPF1CDC42BPBSIX4PROX1QKIACTN4
Genes (25): ACADM ACHE ACTA1 CALR CSRP2 EZR FHOD1 HBEGF LARGE2 MBNL1 MET METTL21A MYL1 MYOD1 NOS1 PPP3CB RASA1 RCAN1 RXRG SGCA SIRT2 SOD1 SRF WASF3 WASL

Column: fgene-10-00756.nxml--mRNA_1
Genes (22): ACTN4 AMOT CAPZA2 CDC42BPB FHOD1 GPHN IGFBP5 LBX1 LIMK1 MEF2A MEF2D MTM1 MTSS1 PDGFA PDPK1 PROX1 QKI RHOQ SIX4 SMARCD3 SPTAN1 WIPF1

Column: Table_1.xlsx-table_S1-Unnamed_1
Caption: Focusing on universally expressed mRNAs and miRNAs, we found that 209 mRNAs ( **Table S1**)  Click here for additional data file
Genes (178): ACOT13 ANAPC13 ANP32B AP2M1 APLP2 ARF1 ARPC2 ARPC4 ATG3 ATP5F1A ATP5F1B ATP5ME ATP5PB ATP6V1E1 ATP6V1G1 B2M BCAP31 BSG CALCOCO2 CALD1 CALM1 CALR CCT2 CHCHD7 CHD2 CHMP2A CHMP4B COX17 COX6C COX7C CSDE1 DDX17 DEK DRAP1 DST DYNC1I2 DYNLRB1 EEF1A1 EEF1B2 EEF1G EEF2 EIF3H EIF4A2 EIF4B EIF4G1 EIF4G2 EIF4H FAU FIS1 FTL GAPDH GPS2 GPX4 H2AC20 HADHA HDGF HNRNPA2B1 HNRNPD HNRNPDL HNRNPH1 HNRNPM HNRNPU HSP90AA1 HSP90B1 HYPK ITM2B LSM14A MEA1 MLEC MORF4L2 MRFAP1 MRPS25 MT-ATP6 MT-CO2 MT-CO3 MT-CYB MT-ND1 MT-ND2 MT-ND3 MT-ND4 MT-ND4L MT-ND5 MYL12B NDUFB9 NDUFS2 NDUFV2 NONO NPM1 NUCKS1 NUDC OAZ1 OPTN PARK7 PCBP2 PDCL3 PEBP1 PFDN2 PFN1 PPP2CB PRKAR1A PSMA7 PSMC3 PSMD2 PTMA QKI RAB7A RACK1 RPL10A RPL11 RPL12 RPL13A RPL14 RPL17 RPL19 RPL22 RPL23 RPL23A RPL24 RPL26 RPL27 RPL34 RPL35 RPL36 RPL36A RPL37 RPL38 RPL4 RPL5 RPL6 RPL7A RPL8 RPS10 RPS12 RPS15 RPS17 RPS18 RPS2 RPS20 RPS21 RPS25 RPS27 RPS27A RPS3 RPS4X RPS5 RPS6 RPS7 RPS8 RPS9 SELENOP SERBP1 SLC25A3 SMARCA2 SNRNP27 SON SQSTM1 SSRP1 ST13 STRN4 SUCLG1 THRAP3 TMCO1 TMED10 TMED2 TMSB10 TPM2 TPM3 TPT1 TRIP12 UBA52 UBB UBC UBE2V1 UBXN1 UQCRC1 VDAC2 YBX1 ZMAT2

Column: Table_1.xlsx-table_S4-Unnamed_1
Caption: Focusing on universally expressed mRNAs and miRNAs, we found that 209 mRNAs ( **Table S1**)  Click here for additional data file
Genes (1333): A1BG A1CF AADAT ABAT ABCB11 ABCF2 ACAT2 ACR ACRBP ACRV1 ACSBG2 ACSL4 ACSL6 ACSM4 ACTC1 ACTG2 ACTL7A ACTL7B ACTL9 ACTRT1 ACTRT2 ACTRT3 ADA ADA2 ADAD1 ADAM12 ADAM18 ADAM21 ADAM29 ADAM32 ADAMDEC1 ADCY10 ADD2 ADGRA3 ADGRE1 ADH4 ADORA3 AFAP1 AFM AGBL3 AGBL5 AGER AGXT AGXT2 AHSG AIF1 AK1 AK7 AKAP19 AKAP3 AKAP4 AKR1C1 AKR1C3 AKR1C4 AKR1D1 ALAS1 ALB ALDH1A2 ALDH1B1 ALDH1L1 ALDOB ALDOC ALMS1 ALPL AMBP AMDHD1 AMIGO2 AMN ANGEL1 ANGPTL1 ANGPTL3 ANKEF1 ANKRD1 ANKRD35 ANKRD45 ANKRD7 ANO3 ANO4 ANOS1 ANPEP ANTXRL ANXA13 ANXA4 AOC1 APOA2 APOA5 APOB APOC2 APOC3 APOC4 APOE APOF APOL6 AQP1 AQP2 AQP9 AREG ARG1 ARHGAP20 ARHGAP25 ARHGEF39 ARL2BP ARL9 ARMC2 ARMH2 ARMH4 ARRDC3 ARRDC4 ARSK ART3 ARV1 ASGR1 ASGR2 ASPA ASRGL1 ASS1 ATAD2 ATF7IP2 ATP1A4 ATP6V1B1 ATP6V1E2 AURKA AVEN AXDND1 AZGP1 AZIN2 B3GALNT1 B3GALT2 B4GALNT1 BAAT BAG5 BAG6 BAIAP2L2 BANF2 BBOF1 BBOX1 BCAP29 BCO2 BEX4 BMP1 BOLL BPIFA3 BSCL2 BSPRY BTNL9 BUB1 C10orf53 C10orf67 C10orf90 C12orf60 C14orf39 C16orf78 C16orf96 C1QA C1QB C1QC C1QTNF7 C1orf141 C1orf56 C1orf87 C1orf94 C2 C21orf140 C2orf42 C3 C3orf22 C4A C5orf58 C6 C6orf118 C6orf163 C8A C8B C8G C9 C9orf153 C9orf50 CA12 CA3 CA8 CA9 CABYR CALB1 CALCRL CALR3 CAMK2D CAMK4 CAPG CAPN11 CAPZA3 CASQ2 CATSPER2 CATSPERB CATSPERT CATSPERZ CBY2 CCDC110 CCDC116 CCDC121 CCDC13 CCDC136 CCDC141 CCDC146 CCDC15 CCDC158 CCDC159 CCDC160 CCDC172 CCDC175 CCDC180 CCDC181 CCDC182 CCDC183 CCDC185 CCDC186 CCDC198 CCDC30 CCDC33 CCDC34 CCDC38 CCDC39 CCDC60 CCDC62 CCDC63 CCDC70 CCDC81 CCDC83 CCDC89 CCER1 CCHCR1 CCIN CCK CCL16 CCL21 CCL22 CCNB2 CCT6B CD24 CD33 CD3D CD3E CD46 CD55 CDCA2 CDH11 CDH16 CDKL3 CDKN2A CDKN2D CDKN3 CEACAM18 CENPF CENPP CENPV CENPW CEP126 CEP152 CEP164 CEP20 CEP43 CEP55 CEP63 CEP70 CEP83 CEP85 CEP85L CERS3 CES1 CETN1 CFAP107 CFAP119 CFAP126 CFAP141 CFAP184 CFAP210 CFAP251 CFAP276 CFAP36 CFAP44 CFAP45 CFAP52 CFAP57 CFAP58 CFAP68 CFAP70 CFAP92 CFAP95 CFAP96 CFAP97D1 CFB CFH CHAF1A CHCT1 CHD5 CHI3L1 CIBAR1 CIDEA CILP2 CIMIP2A CIMIP4 CIMIP6 CIMIP7 CISD1 CLCN5 CLDN10 CLDN11 CLDN14 CLDN18 CLDN8 CLDND2 CLEC18A CLEC4G CLGN CLMN CLPB CLU CMAS CNBD2 CNDP1 CNN1 CNN2 COA4 COIL COL13A1 COL18A1 COL1A1 COL1A2 COL22A1 COL3A1 COL5A3 COL9A2 COLEC11 COMP COQ2 CORIN CORO1A CORO2B COX6A2 COXFA4L3 CP CPAP CPB2 CPED1 CPN1 CPT1B CPXM1 CR1 CRABP2 CREB1 CREB3L3 CRISP2 CRISPLD1 CRP CSF1 CSNK1G2 CSRP3 CST8 CSTL1 CTSK CTSL CTSW CTTNBP2 CUBN CXCL17 CXCR4 CYLC1 CYLC2 CYP11A1 CYP17A1 CYP19A1 CYP2D6 CYP2E1 CYP4B1 CYP7A1 DAO DAW1 DAZL DCAF1 DCAF12 DCDC2C DDAH1 DDI1 DDT DDX20 DDX3X DDX4 DEFB119 DEFB123 DEMA1 DESI1 DGKA DHRS4 DKK3 DLGAP5 DMGDH DNAAF11 DNAAF4 DNAAF8 DNAH11 DNAI1 DNAI4 DNAJB8 DNAJC5B DNAL1 DNALI1 DNASE2B DOCK5 DPEP1 DPP4 DPY19L2 DPYS DRC1 DRC10 DRC11 DRC2 DRC7 DRC9 DSP DUSP15 DYDC1 DYRK3 DYRK4 EBP EFCAB11 EFCAB3 EFCAB5 EFCAB6 EFHC1 EGF EGFLAM EHF EIF2S3 ELF5 ELOVL6 ENC1 ENO3 ENPEP ENTHD1 ENTPD1 ERICH2 ERICH3 ERICH6 ESCO2 ETNK2 EVA1A EXTL2 EYA2 EZH2 F10 F2 F3 F5 F9 FABP1 FABP3 FAM161A FAM170A FAM170B FAM184A FAM187B FAM216A FAM221B FAM228A FAM229B FAM3D FAM81B FANCD2 FANCI FANK1 FAP FASN FBP1 FBXO39 FCER1G FCGR1A FCN1 FCRL5 FDXR FERMT3 FETUB FGB FGF1 FGL1 FGR FHOD3 FKBP6 FKBPL FLACC1 FMO2 FMR1NB FNDC8 FOS FOXM1 FREY1 FRZB FSCB FSCN3 FSIP1 FST FTMT FXYD2 G2E3 GALK1 GALNT3 GALNTL5 GAMT GAPDH GAPDHS GARIN1A GARIN1B GARIN2 GARIN3 GARIN4 GARIN5A GASK1B GC GCLC GFER GFPT2 GGH GGT1 GIMAP8 GIT1 GJB1 GK GK2 GKAP1 GLA GLB1L3 GLDN GLIPR1L1 GLMP GLT6D1 GM2A GNAI1 GNG2 GNMT GON7 GPC6 GPLD1 GPR161 GPR82 GPRC5A GPRC5B GPX8 GRIP1 GRK4 GSTA4 GSTM3 GTF2H1 GTSF1 GTSF1L GYS2 H1-7 H2AC1 H2AC11 H2AP H2BC1 H3C8 HABP4 HAMP HAND2 HAO1 HAO2 HASPIN HDAC1 HDAC6 HDGFL1 HDIP1 HEATR4 HEMGN HGD HHATL HHIP HIF1A HIPK4 HMGB4 HMGCR HMGCS1 HMOX1 HNF1B HOATZ HORMAD1 HORMAD2 HOXA6 HP HPD HPX HRC HRG HSBP1 HSD11B1 HSD17B13 HSD17B2 HSD17B3 HSD17B6 HSD17B7 HSF2BP HSF4 HSF5 HSP90AB1 HSPA13 HSPA2 HSPA4L HSPB3 HSPB7 HSPB9 HSPE1 HTR3B HTRA1 IBSP ICA1L IFI30 IFT57 IFT74 IFTAP IGFBP1 IGFBP2 IKZF3 IL10RA IL1R2 IL4I1 INHBA INPP5D INSL3 INSL6 IQCE IQCF1 IQCF2 IQCF3 IQCF5 IQUB IRAK1BP1 IRGC ISG20L2 ITGA11 ITGAD ITGB1 ITGB1BP2 ITGB2 ITGBL1 ITIH1 ITIH2 ITIH3 ITIH4 IZUMO1 IZUMO3 IZUMO4 JAZF1 JCHAIN JHY JPH4 KASH5 KBTBD6 KCNIP2 KCNJ1 KCNJ15 KCNJ16 KCNJ4 KCNU1 KCTD19 KHDRBS3 KIF15 KIF17 KIF20B KIF23 KIF27 KIF2B KIF2C KIF5C KL KLB KLK1 KNG1 KNL1 KNOP1 KNSTRN KPNA2 KRT18 KRT19 KRT32 LAMA1 LAMP3 LAPTM4B LARP1B LBP LCA5L LCK LCP2 LDHA LDHC LDLR LECT2 LEF1 LEMD1 LGALS1 LIAT1 LIN7A LIN9 LIPC LIPG LMNTD1 LNP1 LRG1 LRIF1 LRP8 LRRC1 LRRC18 LRRC2 LRRC23 LRRC34 LRRC36 LRRIQ1 LRRIQ3 LSM3 LST1 LTB LTBP1 LUM LUZP2 LY9 LYAR LYLDT1 LYPD4 LYVE1 LYZL4 LYZL6 LZTFL1 MACIR MAEL MAK MAP1B MAP4K1 MAP7D3 MARCKS MARCO MAT1A MATN2 MCCD1 MDH1B ME1 MEA1 MEDAG MEIG1 MEIOC METTL5 MEX3C MGARP MGP MICAL1 MIOX MKRN1 MKX MLF1 MMD MME MMEL1 MMRN1 MNMIP1 MNS1 MORN1 MORN2 MORN3 MORN5 MOV10L1 MOXD1 MPEG1 MPHOSPH9 MRGBP MRO MROH2B MRPS14 MS4A14 MSMB MSMO1 MT3 MTFR1 MTHFD2 MTNAP1 MTRFR MTTP MYBPC3 MYCBPAP MYH7 MYH7B MYL3 MYL7 MYO5C MYOC MYOM3 MYOZ1 MYOZ2 MYZAP NAAA NACA NAT8 NCBP2L NDRG1 NDUFAF2 NDUFAF5 NEBL NEK10 NEK2 NELL2 NET1 NGEF NHERF1 NHERF4 NID2 NKAPL NKD1 NME7 NME8 NMRK2 NOX4 NPC1 NPC2 NPHP1 NPPA NQO1 NR1H4 NR5A2 NR6A1 NSUN7 NUP188 NUP210L OAZ3 ODAD3 ODAD4 ODF1 ODF2 OLFML2A ORC6 OSBP2 OSBPL10 OSTC OTC P2RX4 PABIR3 PAGE2B PAPLN PAPSS2 PAQR5 PARVG PBX4 PCDH15 PCK1 PCOLCE2 PCSK4 PCSK9 PDCL2 PDE10A PDE3A PDILT PDZK1 PEBP4 PFKM PFN4 PGAM2 PGK1 PGRMC1 PHF7 PHKG2 PHYHIPL PI16 PIGN PIGR PIH1D2 PIPOX PIR PIWIL1 PIWIL2 PKD2L2 PKDCC PKDREJ PKM PKP2 PLAAT1 PLAAT5 PLAC8L1 PLAT PLBD1 PLG PLIN1 PLK4 PLN PLOD2 PLP1 PLTP PM20D1 PMFBP1 PNN PNP POC1A POLN POLR3C PON1 PON3 POSTN PP2D1 PPID PPIL6 PPM1D PPM1E PPP1R16A PPP1R1B PPP1R36 PPP1R42 PPP2R2B PRDX2 PRDX5 PRKN PRKX PRM1 PRM2 PRND PROC PRODH2 PROK2 PROM1 PRR15L PRSS23 PRSS54 PRSS55 PRSS58 PSIP1 PSMA6 PSMA8 PSMB6 PSMC3IP PTCHD3 PTGES PTGFR PTH1R PTHLH PTK7 PTN PTPN6 PTPRCAP PTTG1 PTTG1IP PTX3 PYGB QRICH2 RAB11FIP4 RAB27B RAB3IL1 RAMP3 RANBP1 RAP2A RARRES1 RASGRP1 RBM20 RBM46 RBP1 RBP4 RCC1 RCN2 RDH11 RDH12 RDH16 REC114 REEP2 REEP6 REP15 RETSAT RFC4 RFLNA RFX2 RFX4 RGN RGS22 RGS5 RIBC1 RIMS1 RNASE6 RNF151 RNF152 RNF17 RNF19B RNF207 RNF32 RNF6 ROPN1 ROPN1L RPGRIP1 RPL29 RPL32 RPN2 RPS11 RRAD RRP1B RSPH3 RTP3 RUNDC3A RWDD2A RYK RYR2 S100A12 S100PBP SAXO4 SC5D SCAP SCARB1 SCCPDH SCD SCGB1A1 SCGB3A2 SCIN SCML1 SCNN1A SCNN1D SCP2 SCP2D1 SEC16B SEL1L2 SELENOP SELENOV SEMA3A SEMA5A SEPTIN4 SERPINA1 SERPINA5 SERPINA6 SERPINB2 SERPINC1 SERPIND1 SERPINE1 SERPINE2 SERPINF2 SERPINH1 SFRP5 SFTPB SFTPC SFTPD SGCE SGO2 SGSM2 SH2D1B SH3GL3 SH3YL1 SHCBP1L SIRPB1 SLC12A1 SLC13A1 SLC15A2 SLC16A12 SLC22A12 SLC22A2 SLC22A7 SLC22A8 SLC25A33 SLC26A7 SLC26A8 SLC27A6 SLC2A2 SLC30A5 SLC34A2 SLC35F5 SLC38A3 SLC38A4 SLC41A2 SLC47A2 SLC4A4 SLC4A8 SLC51B SLC5A12 SLC5A8 SLC6A18 SLC7A13 SLC7A8 SLC9C1 SLC9C2 SLPI SMARCA1 SMC4 SMCO2 SMCP SMIM24 SMKR1 SMLR1 SMPD2 SNAPC1 SNCG SNRPD1 SNRPD3 SNX31 SOAT1 SOFU1 SORT1 SPA17 SPACA1 SPACA3 SPACA4 SPAG1 SPAG16 SPAG17 SPAG5 SPAG6 SPATA17 SPATA19 SPATA22 SPATA24 SPATA3 SPATA31D1 SPATA31F1 SPATA31G1 SPATA31H1 SPATA45 SPATA46 SPATA6 SPATA6L SPATA7 SPCS1 SPEF2 SPEM1 SPEM2 SPIC SPINK2 SPINK7 SPMAP2 SPMIP10 SPMIP3 SPMIP6 SPMIP7 SPOCK3 SPON1 SPP2 SPZ1 SRD5A1 SRL SRPK1 SRPK2 SRPX SRSF12 SRSF9 SSBP1 SSR4 SSX2IP STAG3 STAR STAT4 STC1 STK31 STK33 STMN1 STMN2 STMND1 STPG1 STPG4 STRADA SUGP2 SULT1C2 SULT1C3 SUN3 SUSD2 SV2C SVOPL SWI5 SYCE1 SYCE1L SYCE2 SYCE3 SYCP1 SYCP2 SYCP3 SYNE1 TACC3 TAT TBATA TBC1D15 TC2N TCAP TCOF1 TCP11 TDO2 TDRD5 TDRD6 TDRD7 TDRKH TECRL TEKT1 TEKT2 TEKTIP1 TEKTL1 TES TESMIN TEX101 TEX14 TEX15 TEX26 TEX36 TEX38 TEX44 TEX47 TEX55 TEX9 TF TFAM TFCP2L1 TFF3 TFPI2 TFPT TFR2 TGFA TGFBI THBD THBS1 THEMIS2 THRSP TIMP1 TIPE3 TKTL1 TLCD3A TLX1 TM4SF1 TM7SF2 TMC7 TMCO5A TMED3 TMEM117 TMEM167A TMEM175 TMEM202 TMEM232 TMEM74 TMIGD1 TNFAIP8 TNFRSF12A TNNC1 TNNI3 TNNI3K TNNT2 TNP1 TNP2 TOMM20L TOP2A TPH2 TPI1 TPM2 TPM3 TPPP2 TRARG1 TRIM13 TRIM17 TRIM29 TRIM36 TRIM42 TRIM63 TRIM69 TRIP6 TSACC TSGA10 TSGA13 TSKS TSNAXIP1 TSPAN1 TSPAN6 TSSK1B TSSK2 TSSK3 TSSK4 TSSK6 TTC21A TTC23 TTC23L TTC29 TTK TTLL10 TTLL4 TTR TUBA1A TUBA1B TUBA1C TUBB4B TULP2 TUSC3 TWIST1 TXNDC2 TXNDC8 TYMS UBE2U UBQLN3 UBQLNL UBXN6 UCHL1 UGT2A3 UIMC1 UMOD UPF3A UPP2 UROC1 USP44 USP50 VARS1 VASH2 VAV1 VCAM1 VCAN VCF1 VIL1 VIM VNN1 WDFY4 WDR48 WDR62 WDR88 WNT3 XDH XIRP1 XPNPEP2 YIPF7 YJU2B YOD1 YPEL1 ZBBX ZC2HC1B ZC2HC1C ZC3H11D ZCWPW1 ZFAND4 ZMYND10 ZNF239 ZNF474 ZNF646 ZNF653 ZNF672 ZNF704 ZNF830 ZNRF4 ZPBP ZPBP2 ZSWIM2

Column: Table_1.xlsx-table_S8-Unnamed_1
Caption: Focusing on universally expressed mRNAs and miRNAs, we found that 209 mRNAs ( **Table S1**)  Click here for additional data file
Genes (1144): ABCA8 ABCC1 ABHD14A ABHD5 ABI3BP ABLIM2 ABLIM3 ABRAXAS1 ACADVL ACAP3 ACE ACOT13 ACP1 ACSM5 ACTA1 ACTC1 ACVR2B ADAM12 ADAM33 ADAMTS12 ADAMTS5 ADAMTS8 ADCY1 ADGRF5 ADI1 ADPRS ADSS1 AFDN AFG2A AGAP3 AGBL1 AGK AGL AGT AHDC1 AK1 AKAP3 AKT1S1 ALDH18A1 ALDH2 ALG3 ALS2CL AMIGO1 AMPD1 ANGPT1 ANGPTL4 ANK1 ANKRD2 ANKRD23 ANP32E AP2S1 APAF1 APOE ARAP3 ARF5 ARFGEF2 ARHGAP6 ARHGEF15 ARHGEF26 ARID1A ARID1B ARID3B ARL10 ARL6 ARMC6 ARMCX2 ARMH4 ARPC1A ART1 ARX AS3MT ASB1 ASB13 ASB2 ASB8 ASCC3 ASNS ATAD2 ATF3 ATG16L1 ATG2A ATG9A ATP1A2 ATP2A1 ATP5ME ATP9A ATRNL1 ATXN1 AUTS2 AVIL BACH2 BAG2 BAIAP2 BAK1 BBS12 BBS4 BCAM BCAR1 BCAS3 BCAT1 BCHE BCKDHB BCOR BCORL1 BCR BCS1L BET1L BEX1 BGN BLCAP BLVRB BMAL1 BNIP3 BORCS8 BRD3 BRF1 BSDC1 BST1 BTC BTF3L4 BUD23 BUD31 C10orf71 C11orf58 C12orf43 C15orf40 C1QC C2 C4A C5orf22 C6orf136 C9orf85 CA2 CA3 CACNA1S CADPS2 CALR CAMK2B CAMK2G CAPN1 CARNS1 CASQ1 CASQ2 CASZ1 CBY1 CCDC110 CCDC122 CCDC141 CCDC6 CCDC8 CCDC88C CCNB1 CCNYL1 CCT8 CD63 CD93 CDAN1 CDC34 CDH13 CDH15 CDK5 CDK6 CDK7 CDKL3 CDKN2C CENPF CENPP CEP131 CEP192 CFB CHAC1 CHCHD4 CHKA CHPF CHRDL1 CHST3 CIAO1 CIAPIN1 CIART CIBAR1 CLCN1 CLEC2B CLIC5 CMAS CMIP CMYA5 CNIH1 CNOT9 COBL COL11A1 COL19A1 COL3A1 COL4A2 COL5A1 COL6A1 COL6A2 COL8A1 COMMD2 COMMD3 COMMD8 COMTD1 COX5A COX6A1 COX7B CPEB3 CRABP2 CREB3L2 CREBBP CRISPLD2 CRTAP CRYAB CRYBG3 CSAD CSF2RB CSGALNACT1 CSK CSNK1G2 CSRNP3 CSRP3 CST3 CSTF2T CTH CTNNA3 CTSC CTSK CTSS CTXN3 CUL7 CUL9 CYBC1 CYCS CYP51A1 CYSTM1 DAGLA DAPK1 DARS2 DCHS1 DCTN4 DCUN1D4 DDIT3 DDO DDX27 DDX47 DDX55 DDX60 DEF8 DEGS1 DELE1 DENND1B DENND4B DEPTOR DERL1 DGKE DHDDS DHDH DHRS4 DHRS7C DHX30 DIP2C DIXDC1 DKC1 DLGAP4 DLL4 DMRT2 DNAJA1 DNAJB11 DNAJB2 DNAJC11 DNAJC19 DNAJC2 DNAJC28 DOP1B DOT1L DPP4 DPY30 DRAM2 DSE DST DSTN DUSP16 DUSP19 DUSP26 DUSP7 DVL1 DYNC1I1 DYNC1I2 DYNC1LI1 DZIP3 E2F3 EBNA1BP2 EDF1 EEF1A1 EFEMP2 EFNB2 EGF EGFL7 EGFR EHMT2 EIF1AY EIF4A1 EIF5B ELAC1 ELAC2 ELK1 ELK3 ELK4 ELMO1 ELMO2 ELOVL1 ELP4 EMC4 EMCN EML1 ENHO ENO3 ENPEP ENTPD7 EPAS1 EPHA2 EPHA5 EPHA7 EPHB2 EPHB4 ERG ERH EXOSC5 EXTL1 EYA1 F3 FAABTP FABP3 FADS1 FAM13C FAM169A FAM171A1 FAM180A FAM193A FAM47E-STBD1 FAM78A FBRSL1 FBXO22 FBXO30 FBXO40 FBXO8 FCF1 FERRY3 FHIP1B FHOD3 FILIP1 FITM2 FKBP14 FKBP2 FKBP4 FLNB FLNC FLVCR1 FMO1 FMOD FOS FOXO4 FRAS1 FRY FUBP1 FUCA1 FUT1 GAB2 GADL1 GALE GALT GAMT GANC GAPDH GAREM1 GARRE1 GAS6 GBA1 GBE1 GBP1 GBP4 GCFC2 GEMIN6 GET1 GFOD1 GFUS GLI2 GLIS2 GLRX GLRX5 GMPPB GNAQ GNG11 GNL3 GNL3L GOLT1B GPATCH11 GPATCH4 GPD1 GPI GPX7 GPX8 GRIA3 GRK3 GRK5 GRN GRWD1 GSE1 GSKIP GTF3C1 GUCY1A1 GUF1 GUK1 GYS1 H1-5 H4C2 H4C4 HAT1 HAUS1 HCCS HCFC1 HDAC5 HDAC7 HDIP1 HECA HEG1 HERC6 HIPK4 HIRIP3 HLCS HMBS HMCN2 HMGCS1 HNRNPR HOMER1 HOXA6 HPF1 HPRT1 HPS3 HR HSP90AA1 HSP90AB1 HSP90B1 HSPA2 HSPA9 HSPB7 HSPD1 HSPE1 HTRA1 HTRA4 HYOU1 ID1 IDH3B IFI44L IFIT1 IFT172 IFT52 IFT54 IFT56 IGF1R IGF2R IGFBP7 IGFN1 IGHMBP2 IGSF3 IKZF4 IL13RA2 IMMP2L IMPA2 INCENP INPP4B INSR INTS6L IQGAP3 IRAK1 IRF9 ISOC2 ITGA2 ITGA8 ITGAL ITPRIP ITSN1 IVNS1ABP JADE2 JAG1 JAK1 JAK2 JCAD JUP KANK3 KBTBD6 KBTBD7 KBTBD8 KCNA7 KCNB1 KCNS3 KDM2A KDM5A KIAA0513 KIAA1217 KIF13A KIF21B KIF24 KIF27 KIF5C KIRREL1 KLF11 KLF15 KLHL30 KLHL38 KLHL40 KLHL9 KMT2D KRABD4 KY LAMB2 LARP1 LDAH LDB2 LDHA LDHD LEO1 LETM1 LGALS3 LHPP LIMS2 LINGO1 LIX1L LMBR1L LMF1 LMOD2 LMTK2 LPAR4 LRGUK LRIG3 LRP2 LRP4 LRRC2 LRRC40 LRRC59 LSS LTBP3 LXN LYPLA2 LYSMD2 MACROD1 MAD2L1 MADD MAGED1 MAGOH MAK16 MANF MAP1LC3A MAP2K6 MAP3K10 MAP3K12 MAP3K4 MAP3K7 MAPK8IP1 MARK4 MBIP MBP MCEE MCF2L MCM3AP MED15 MEGF10 METTL1 METTL13 METTL8 MFSD12 MGAT4B MGME1 MGST3 MICOS10 MIDN MIEN1 MISO1 MIX23 MKI67 MLXIP MNAT1 MNDA MOB3A MPEG1 MPND MRC2 MRPL1 MRPL11 MRPL13 MRPL32 MRPL42 MRPL46 MRPL48 MRPL49 MRPL55 MRPS28 MRPS30 MRPS31 MRPS33 MRPS7 MRRF MRTO4 MSI2 MTCL2 MTHFD2 MTRF1L MTX1 MUSK MX1 MX2 MYBL2 MYH13 MYH3 MYL9 MYLK MYO19 MYO1F MYOG MYOM1 MYOZ2 NACC1 NANP NARF NARS1 NCAPD2 NCK2 NDUFAF5 NDUFAF7 NDUFB7 NDUFC2 NEURL1 NFATC1 NFATC2 NFKBIA NFKBIZ NHP2 NID1 NIP7 NIT2 NKAIN1 NME3 NME6 NMRK2 NOLC1 NOP16 NOP2 NOP53 NOPCHAP1 NOTCH3 NOTCH4 NOTO NPM3 NPR1 NR1D1 NRAP NREP NRP2 NSDHL NSUN3 NT5C3A NT5DC2 NTF4 NTMT2 NUAK1 NUDCD2 NUDT4 NUF2 NUP43 NUP93 NVL NXPH2 OAS1 OAS2 OBSCN OPTN OSBPL6 OSTC OSTF1 OTUB1 OXNAD1 P2RY1 PABIR1 PAIP2B PALLD PAQR3 PAQR4 PARP14 PC PCDH1 PCDH12 PCDH17 PCDH19 PCDH7 PDE1A PDE1C PDE4C PDE5A PDGFD PDIA4 PDZD11 PDZD2 PDZRN3 PEG3 PEX12 PEX16 PEX7 PFKFB3 PFKM PFKP PGAM1 PGAM2 PGK1 PGM2L1 PHB2 PHGDH PHLDA3 PHPT1 PHTF2 PHYKPL PI16 PIGP PIK3C2B PIP4K2B PITPNB PITPNM2 PKD1 PKM PKN3 PLA2G4A PLA2G6 PLAT PLBD1 PLCG1 PLEKHA6 PLEKHF1 PLEKHG3 PLIN2 PLIN3 PLIN5 PLK2 PLXNA2 PLXND1 PM20D1 PMAIP1 PNPLA2 POC5 PODXL POLA1 POLE3 POLR1G POLR2A POLR2G POLR3F POP4 POR PPA1 PPAN PPARGC1A PPEF1 PPP1R16B PPP2CB PPP6C PPT2 PRADC1 PRDX1 PRKACG PRKAG2 PRKAG3 PRKD2 PRKRIP1 PRKX PRMT2IP PRMT3 PRPF3 PRRC2A PRUNE2 PSAT1 PSMA5 PSMA6 PSMB1 PSMB4 PSMD14 PSMD7 PSMG3 PSPH PSTPIP2 PTCH1 PTGER4 PTGIS PTOV1 PTPMT1 PTPN9 PTPRB PTPRC PTPRK PTRH2 PUS7L PYGM RAB30 RAB35 RAB3A RABGAP1 RABGGTA RAD54B RALGDS RAMAC RANBP1 RANBP6 RAP1GDS1 RAP2C RAPGEF2 RAPGEF5 RARRES2 RASGRF2 RBIS RBM8A RCAN2 RCHY1 RCN3 RDH14 RECK REEP1 REEP4 RET RFTN2 RGS12 RGS2 RGS3 RGS5 RHOQ RHOU RIGI RIN2 RIOK1 RIOK2 RNF125 RNF144B RNF185 RNF213 RNF5 RNPEPL1 ROBO4 RORA RPL10A RPL13A RPL17 RPL22 RPL26L1 RPL27A RPL3 RPL34 RPL39 RPL7L1 RPL9 RPP40 RPS12 RPS18 RPS19 RPS2 RPS25 RPS27 RPS27L RPS6 RPS6KA2 RPS7 RRAD RREB1 RRP15 RRP7A RSL24D1 RUBCNL RXRG RYR1 RYR3 S100A16 SAMD9 SAV1 SBF1 SBK1 SC5D SCN4A SCN4B SCN5A SCN7A SCP2 SDAD1 SEC11C SEC13 SEC23B SEC61A1 SEC61B SEC61G SELENOI SEMA4D SEMA5A SENP8 SERINC2 SERPINA1 SF1 SFMBT1 SGSM2 SH2B1 SH2B3 SH3PXD2A SH3PXD2B SHLD2 SIK3 SIPA1L1 SLC16A5 SLC25A34 SLC26A6 SLC29A2 SLC2A12 SLC30A5 SLC30A7 SLC30A9 SLC37A3 SLC37A4 SLC38A3 SLC39A14 SLC43A2 SLC60A1 SLC7A2 SLC7A8 SLC8A3 SLC9D1 SLN SLX4 SMAD1 SMARCD2 SMO SMPD2 SMTN SNAPC1 SNRNP27 SNRNP35 SNRPA1 SNRPD1 SNRPD3 SNRPE SNRPF SNRPG SNX30 SORBS1 SP140 SPSB3 SPTB SPTBN5 SQLE SQOR SRCAP SRFBP1 SRL SRM SRRM2 SRSF10 SRSF7 SS18L2 SSH1 ST3GAL4 ST3GAL5 ST6GALNAC2 STAC STARD10 STAT1 STIM1 STK40 STMN1 STRBP STX6 SUN2 SUSD6 SVEP1 SYCP2 SYNE3 SYNM SYT9 SZT2 TACC1 TADA2B TAF1C TAF1D TAF4 TAP2 TBCA TBX3 TCEAL8 TCEANC2 TDRD12 TEFM TELO2 TENM1 TENM3 TESK2 TET3 TEX2 THAP11 THBS1 THBS2 THOC3 THSD7A THUMPD1 THUMPD3 THY1 TICAM2 TIGD7 TIMCC TIMM8A TIMP1 TIPE3 TLR2 TLR3 TM7SF3 TMCO6 TMED1 TMED4 TMEM109 TMEM126A TMEM165 TMEM33 TMEM52 TMLHE TMUB2 TMX1 TNC TNFRSF12A TNFSF10 TNNI3 TNRC6B TNRC6C TNXB TOMM40 TOMM7 TOP2A TOPAZ1 TPD52 TPP1 TPPP3 TRAPPC2 TRAPPC4 TRAPPC6B TRAPPC9 TRIAP1 TRIM24 TRIM5 TRIM65 TRMT2A TRMT2B TRNT1 TRPT1 TSEN2 TTC1 TTC19 TTC39B TTC9 TTYH2 TUBA1A TUBA1B TUBA1C TUBGCP6 TWF1 TXNRD2 TYW3 UBA5 UBA7 UBAP1 UBE2D2 UBE2D4 UBE2L6 UBE2O UBE2T UCP3 UFM1 UGDH UHRF1 ULK1 ULK2 UNKL USB1 USE1 USP28 USP32 USP54 USP7 USPL1 UTP11 UTP6 VAMP8 VANGL1 VASH1 VAT1L VPS28 VWF WARS1 WDFY4 WDHD1 WDR18 WDR24 WDR26 WDR45B WDR46 WDR77 WNK4 WWTR1 XBP1 XIRP1 XPA XRCC4 XYLT2 YARS1 YBX1 YEATS4 YJU2B ZBTB16 ZBTB6 ZC3H12C ZC3H4 ZCCHC14 ZCCHC24 ZFAND2A ZFHX3 ZFP36L2 ZFYVE1 ZMAT3 ZMYND8 ZNF10 ZNF106 ZNF23 ZNF260 ZNF366 ZNF385B ZNF385D ZNF408 ZNF576 ZNF598 ZNF76 ZNF768 ZNF79 ZNFX1 ZPR1 ZRSR2 ZSCAN12 ZSWIM4 ZSWIM8 ZZEF1

Column: Table_1.xlsx-table_S10-Unnamed_1
Caption: Focusing on universally expressed mRNAs and miRNAs, we found that 209 mRNAs ( **Table S1**)  Click here for additional data file
Genes (764): AAMDC ABCA5 ABCA8 ABCG2 ABHD10 ABHD5 ABI3BP ABL1 ABLIM2 ACAT1 ACTC1 ACTN4 ACVR1B ADAMTS12 ADAMTS20 ADAMTS8 ADAMTS9 ADAMTSL3 ADAMTSL4 ADCY1 ADGB ADGRA2 ADI1 ADNP2 ADPGK ADPRH ADPRHL1 AEBP1 AFAP1 AFAP1L2 AFDN AGAP3 AGPAT2 AGT AHDC1 ALDH6A1 AMACR ANAPC11 ANGPTL4 ANKH ANKRD1 ANKRD28 AP2A2 AP2S1 AP3S2 APAF1 AQP7 ARAP3 ARG2 ARHGAP26 ARHGAP31 ARHGAP32 ARHGEF15 ARID1A ARMC6 ARPC1B ARPC2 ARSK ART3 ARX ASAP2 ASB1 ASB11 ASB15 ASPN ATAD2 ATF3 ATF4 ATG2A ATIC ATOSB ATP2B1 ATP2B3 AUP1 B4GALT1 BAIAP2 BAK1 BBS12 BCAM BCL7B BCORL1 BHLHE41 BLVRB BMAL1 BMP1 BORCS8 BRD3 BRF1 C1QC C1orf159 C4orf33 C9orf85 CABLES1 CADPS2 CALCOCO2 CALCRL CALM1 CAMTA2 CAPN6 CASQ2 CASZ1 CCDC141 CCDC34 CCDC39 CCDC88C CCN1 CD109 CD2BP2 CD34 CD59 CD93 CDC42BPB CDH15 CDK6 CEBPD CENPE CENPF CEP120 CEP192 CFH CHAC2 CHML CHODL CHPF CHRNB1 CHSY1 CIAO1 CINP CITED2 CKAP4 CMBL CMIP CNOT12 CNPY3 COL11A1 COL1A1 COL1A2 COL3A1 COL4A1 COL4A2 COL5A1 COL5A3 COL6A1 COL6A2 COL6A3 COLGALT1 COX5A CPED1 CPT1A CRBN CREBRF CREBZF CSNK1G2 CSRP3 CTSK CTSS CTXN3 CUL7 CXCL14 CXorf38 CYBC1 CYP1A1 CYTH2 DBNL DDIT3 DDX21 DDX24 DDX60 DENND2A DEPDC7 DGKZ DHRS4 DHX16 DIAPH1 DIPK2B DIXDC1 DLGAP4 DLGAP5 DLL4 DNAJC12 DNAJC16 DNAJC28 DNPEP DPY19L4 DTX4 DUSP26 DVL1 EGFL7 EGFR EHD2 EHMT2 EIF1AY EIF3G EIF3I EIF4E3 ELK1 ELK3 ELK4 ELMO2 ELOB ELP4 EMC1 EMC4 EMC6 ENC1 ENHO ENPEP ENTPD7 EPAS1 EPDR1 EPHB4 ERCC1 ERO1A F13A1 FAH FAM111A FAM185A FAM193A FAM43A FAP FAT1 FBLN5 FBN2 FBXL4 FBXO22 FBXO32 FBXW8 FDFT1 FEM1C FES FGF1 FGFR4 FHIP1B FIRRM FKTN FLNC FNDC1 FRAS1 FREM2 FST FUCA2 GADD45B GALNT16 GAMT GAS6 GASK1B GDAP2 GEMIN6 GET3 GLE1 GNG2 GNL1 GOLPH3L GON7 GPC1 GPC3 GPCPD1 GPX4 GRK5 GSS GTF3C1 GTPBP8 H1-5 H2AC6 HACL2 HCFC1 HDAC4 HDIP1 HEG1 HELLS HERC4 HEYL HGF HIF1AN HIP1 HK2 HLCS HLTF HMCES HMCN2 HMGN2 HMSD HOXC8 HPS5 HSD17B11 HSD17B12 HSPB3 HSPB7 HTATIP2 HUS1 ID1 IDH3B IFT140 IFT56 IGFBP4 IGFN1 IGSF3 IKZF4 ILRUN IMPA2 INPP5B INSR IPO9 IRAK4 IRF2BPL IRF3 IRS1 IRX3 ITGA11 ITGA6 ITGA8 ITPR3 JAG1 JAGN1 JAK2 JCAD JTB JUP KALRN KATNB1 KATNBL1 KBTBD6 KCNN3 KCNS3 KCNT1 KCTD12 KDELR3 KDM2A KIAA1549 KIAA1671 KICS2 KIF15 KIF20B KLF15 KLHL30 KLHL6 KMT2B KMT2D KPNA4 KSR1 LCP2 LDB2 LETM1 LIG3 LIMK1 LIN52 LMNB2 LMOD2 LMOD3 LPCAT1 LRCH2 LRIG3 LRP4 LRRC20 LTBP3 LYN LZTR1 MAFB MAOB MAP1LC3A MAP3K4 MAP3K7 MAP3K7CL MATN2 MAX MBD2 MCM3AP ME1 MED7 MEDAG MEGF10 MEGF8 MFAP2 MFSD12 MGAT4A MGP MID1 MIEF1 MIF MIGA2 MIIP MINDY2 MITF MKI67 MKNK1 MMP16 MNDA MOB3A MRC2 MRPL13 MRPL18 MRPS33 MSANTD2 MSS51 MSTN MTCL2 MTFMT MTFR2 MTX1 MUSK MVP MX1 MYC MYCT1 MYF6 MYH9 MYL9 MYO1F MYOM3 MYOT NAA40 NAP1L2 NCAM1 NCAPD2 NDRG1 NDUFA12 NDUFC2 NEDD4 NEK3 NELFB NFIL3 NFKBIA NGLY1 NHSL2 NID1 NID2 NIT1 NLN NOL6 NOTCH3 NOTCH4 NR2F6 NRAS NREP NRG4 NTAN1 NUF2 NUP43 NUP93 OAS2 OAT OGN OLFML2A OLFML2B OMD OSBPL6 OSMR OSTF1 P3H2 PALLD PAPOLG PAPPA PARP3 PBLD PBX3 PCDH12 PCDH17 PCDHGA10 PCDHGA6 PCED1A PCOLCE PDE5A PDGFC PDGFD PDGFRB PDK3 PDK4 PDZD2 PDZRN3 PEAR1 PEBP4 PENK PFDN1 PFKFB1 PFKFB3 PGM2L1 PGM3 PHB2 PHRF1 PI15 PI16 PIAS4 PIEZO2 PITPNB PITPNM2 PITRM1 PKD1 PKN3 PLAAT1 PLCG1 PLEKHA3 PLEKHM1 PLIN3 PLXNA2 PM20D1 PNN PNPLA2 PNPLA4 PNRC1 POGLUT3 POLH POLR2A POLR2E POLR2F POP7 POPDC2 POSTN POT1 PPA1 PPARGC1A PPARGC1B PPIH PPIP5K2 PPP1R13B PPP1R14C PPP1R3B PPP1R7 PPP2R5B PPP6C PRADC1 PRDX2 PRKAG2 PRMT2IP PRPF31 PRPF40B PRPSAP1 PRRC2A PSMA6 PSMA7 PSMD14 PSMD7 PSMG3 PTDSS1 PTGIS PTPMT1 PVALB QSOX1 RAB11FIP1 RAB30 RAB32 RAPGEF5 RARRES2 RASA3 RASGRP3 RASIP1 RAVER1 RCAN1 RCC2 RCHY1 RCN3 RECK RELN RET RETSAT RGMA RHOB RHOU RIC8B RIDA RIGI RIMS1 RIPK1 RITA1 RMND1 RNF122 RNF125 RNF130 RNF20 RNF213 RNPEPL1 ROBO4 ROS1 RPF2 RPP14 RPS19 RPS7 RRAS RREB1 RRP8 RUFY3 RWDD3 RYR2 SAMHD1 SBF1 SBK1 SCARA3 SCN2A SCN4B SCP2 SEC11C SEMA5A SENP8 SERPINH1 SETD1B SGSM2 SH2B3 SH3PXD2A SH3PXD2B SHLD2 SIK3 SIM1 SIPA1L1 SLC12A2 SLC22A3 SLC25A17 SLC25A24 SLC25A32 SLC25A34 SLC25A6 SLC26A6 SLC30A7 SLC35F1 SLC35G1 SLC38A10 SLC38A2 SLC38A4 SLC39A14 SLC43A2 SLC49A4 SLC4A7 SLC5A6 SLC7A8 SLIRP SMAD5 SMAD7 SMARCAD1 SMC4 SMTN SMYD2 SMYD4 SPARC SPON1 SPRY3 SPSB2 SPTB SQOR SRCAP SREBF2 SRPX SRRM2 SRSF2 SS18L2 SSH1 SSR4 ST8SIA4 STAB1 STAC STARD13 STAT1 STAT5B STIM1 STRBP SVEP1 SVIP SYNE3 SYNJ2BP TACC1 TANC2 TBC1D14 TBC1D8 TBCD TBCEL TBX3 TCEANC2 TEFM TENT5A TET3 TEX9 TGFBR2 TGFBR3 THAP1 THBS1 THG1L THNSL2 THOC3 THUMPD1 TIAM2 TINAGL1 TMED1 TMEFF2 TMEM107 TMEM140 TMEM161B TMEM237 TNFRSF12A TNNC2 TNNI3 TNPO2 TNRC6C TNS3 TNXB TOLLIP TOM1L1 TOP2A TPCN2 TPM3 TPT1 TRAPPC2 TRMT10B TRMT112 TRPS1 TRPT1 TSPAN9 TTC1 TTC19 TTC7A TTYH2 TWF1 TXLNB TXNIP U2AF1 UBAP1 UBE2D2 UBE2G1 UBE2H UBE3D UBTD1 UCP3 ULK3 URGCP USE1 USP32 USP45 USP54 UTP18 UTY VAV2 VPS28 VWF WARS1 WDR18 WDR19 WDR35 WDR37 WDR45B WDR77 WNT9A WSB1 WWTR1 XIRP1 XPA YBX1 YPEL3 YWHAQ ZBTB44 ZC3H4 ZC3HAV1 ZCCHC7 ZDBF2 ZDHHC7 ZFAND2A ZFAND2B ZFYVE27 ZIC1 ZMAT3 ZNF182 ZNF366 ZNF385A ZNF385B ZNF605 ZNF646 ZRSR2 ZSWIM4 ZSWIM8

Column: Table_1.xlsx-table_S11-Unnamed_1
Caption: Focusing on universally expressed mRNAs and miRNAs, we found that 209 mRNAs ( **Table S1**)  Click here for additional data file
Genes (240): ABHD5 ABLIM2 ACTC1 ADAM15 ADAMTS8 ADCY1 ADI1 AFDN AGAP3 AGRN AGT AHDC1 ANGPTL4 AP2S1 APAF1 ARAP3 ARHGEF15 ARMC6 ASB1 ATAD2 ATF3 ATG2A ATP5MG BAIAP2 BAK1 BBS12 BCORL1 BDH1 BLVRB BMAL1 BORCS8 C1GALT1 C1QC CADPS2 CASQ2 CCDC141 CCDC88C CD93 CDH15 CENPF CHPF CIAO1 COL11A1 COL3A1 COL4A2 COL5A1 COL6A1 COL6A2 CSNK1G2 CSRP3 CTSK CTSS CTXN3 DDIT3 DHRS4 DIXDC1 DLL4 DNAJC28 DUSP26 DVL1 EGFL7 EGFR EHMT2 EIF1AY ELK1 ELK3 ELK4 ELP4 EMC4 ENHO ENPEP ENTPD7 EPAS1 EPHB4 FAM193A FLNC FRAS1 GAMT GAS6 GRK5 GTF2H4 GTF3C1 HCFC1 HERPUD1 HLCS HMCN2 HSPB7 HTT ID1 IDH3B IFT56 ITGA8 ITIH5 JAG1 JAK2 JCAD JUP KCNS3 KLHL30 LETM1 LMOD2 LRIG3 LRP4 LTBP3 MAP1LC3A MCM3AP MFSD12 MKI67 MRPL13 MRPS33 MTCL2 MTX1 MX1 MYL9 MYO10 MYO1F NCAPD2 NCOR2 NDUFA9 NDUFC2 NECTIN2 NFKBIA NOTCH4 NREP NUF2 NUP43 NUP93 OAS2 ODC1 OSTF1 PCDH12 PCDH17 PDE5A PDZD2 PDZRN3 PFKFB3 PGM2L1 PHB2 PI16 PITPNB PITPNM2 PKD1 PKN3 PLCG1 PLIN3 PM20D1 PNPLA2 POLR2A PPA1 PPARGC1A PPP6C PRKAG2 PRRC2A PSMA6 PSMD14 PSMD3 PSMD7 PSMG3 PTGIS PTPMT1 PXDN RAPGEF5 RCN3 RECK RET RHOU RIGI RNF125 RNPEPL1 ROBO4 RPLP1 RPS7 RREB1 SBF1 SBK1 SCN4B SCP2 SEC11C SENP8 SH2B3 SH3PXD2A SH3PXD2B SHLD2 SIK3 SIPA1L1 SLC25A34 SLC30A7 SLC39A14 SLC3A1 SLC43A2 SLC7A8 SMTN SPTB SRCAP SRRM2 SRSF3 SS18L2 SSH1 STAT1 STIM1 STRBP SVEP1 SYS1 TBX3 TCEANC2 TECPR2 TEFM THBS1 THOC3 THUMPD1 TMED1 TMEM170A TNFRSF12A TNNI3 TOP2A TRAPPC2 TRPT1 TTC1 TTYH2 TWF1 UCP3 USE1 USP54 VPS28 VWF WDR18 WDR45B WDR77 WWTR1 XIRP1 XPA YIPF5 YIPF6 ZFAND2A ZMAT3 ZMIZ1 ZNF366 ZNF385B ZSWIM4 ZSWIM8

Column: Table_1.xlsx-table_S16-Table_S16_The_expression_correlation_of_miRNA_and_their_target_mRNA_in_9_different_tissues
Caption: Focusing on universally expressed mRNAs and miRNAs, we found that 209 mRNAs ( **Table S1**)  Click here for additional data file
Genes (59): ACADM ACHE ACTA1 ADD1 AFG3L2 AMOT APC BMP4 CAPZA2 CAPZB CBY1 CSRP2 DYRK1B ERBB2 GPHN HBEGF IGFBP5 IGSF8 JAG1 LARGE2 LBX1 MAP3K1 MBNL1 MEF2A MEF2D MET METTL21A MTM1 MYL1 MYOD1 NOS1 PDGFA PFN2 PLG POPDC1 PPP3CB PROX1 QKI RASA1 RB1 RCAN1 RDX RHOQ RXRG SGCA SIX4 SMARCD3 SNTA1 SOD1 SORBS3 SPTAN1 SPTB SRF SVIL TGFB2 TMOD1 TSC2 VGLL2 ZFAND5
